Paper: PMC13746736
Gene lists read by software from the paper's tables and supplementary files (Rummagene). Names were converted to human gene symbols, whatever the organism studied; row order is not kept.

Column: v1.xml-Table_2-Genes
Genes (5): HOXC4, HOXC5, HOXC6, HOXC9, MAN1C1

Column: 12864_2026_13247_MOESM2_ESM.docx-0-Genes
Genes (5): ARHGEF38, DPP6, HPSE, NELL2, PRKACB

Column: 12864_2026_13247_MOESM3_ESM.docx-0-Genes
Genes (11): ARHGAP21, ARHGAP42, CCDC171, CPNE3, MAGI3, PHTF1, PPP1R13B, SCFD1, SLC13A1, SVOPL, TGFA

Column: 12864_2026_13247_MOESM4_ESM.docx-0-Genes
Genes (39): ARHGEF11, ATP1B2, BSDC1, CD300H, CD68, CHD3, CHRNB1, CMSS1, CSMD3, CYB5D1, DNAH2, EFNB3, EIF4A1, EMB, FXR2, GLDN, HAS2, KAZN, KDM6B, MPDU1, MTSS1, N4BP2L1, NAA38, NDUFAF2, PAPSS2, POLR3B, SAT2, SENP3, SHBG, SOX15, TMEM102, TMEM88, TNFSF12, TNFSF13, TP53, TSSK3, WRAP53, ZBTB4, ZBTB8A

Column: 12864_2026_13247_MOESM5_ESM.docx-0-Genes
Genes (11): ADGRD1, ASCC3, ATRNL1, CDNF, COX7B2, DHTKD1, FBXL17, GALNT18, HSPA14, IKZF2, LIAS

Column: 12864_2026_13247_MOESM6_ESM.docx-0-Gene
Genes (9): ARHGAP26, DND1, ERGIC1, GPX5, HARS1, HARS2, KPNA6, PLCB1, TXLNA

Column: 12864_2026_13247_MOESM7_ESM.docx-0-Gene
Genes (7): GNA14, GNAQ, GOLGA4, KATNAL1, POC1B, TRANK1, UBR3

Column: 12864_2026_13247_MOESM8_ESM.docx-0-Genes
Genes (38): ADAMTS17, AMPH, ANO4, ARHGAP44, B4GALT5, BCS1L, CDC42BPB, CDH13, CLRN2, CMIP, CNOT9, CXADR, DMXL2, DNAJC14, DNM3, EDN3, ELAC2, ERCC8, FAM181B, FRY, GALNTL6, GAN, INHBC, LDLRAP1, LRRC49, MACO1, MEMO1, NAA11, ODF2L, ORMDL2, PAK1, PIK3C2G, PLCD4, PLCZ1, RALB, RNF25, SLC25A21, ZFP3

Column: 12864_2026_13247_MOESM9_ESM.docx-0-Genes
Genes (18): CA10, CCNO, CSMD3, ERC2, EZH2, FRMD4B, IRAK3, LLPH, LRRC3, MTREX, NR3C1, PRSS58, RUNDC3B, TARS1, TENM4, TMBIM4, TRPM2, WDFY3

Column: 12864_2026_13247_MOESM10_ESM.docx-0-Genes
Genes (44): AKR1D1, APCDD1L, BAIAP2L2, C22orf23, CEP128, CPQ, CRADD, CRB1, CREB3L2, CSMD3, CXCL8, DCAF6, DIS3L2, EIF4G3, GALNT11, HDAC9, KIAA1671, KMT2C, LCORL, LDAH, LHFPL7, LRRK2, MAP3K5, MAP7, MED12L, MICALL1, NPPC, NR6A1, P2RY12, PICK1, POLR2F, PTPRK, RBL1, RNF217, SAMHD1, SEL1L3, SGSM1, SLC16A8, SLC34A2, SLC38A2, SNX29, TET2, TMC2, TSHR
